Gene lists read by software from the paper's tables and supplementary files (Rummagene). Names were converted to human gene symbols, whatever the organism studied; row order is not kept.

Genes (12): CLDN9, CPEB3, DEFB132, EAF1, GPATCH3, GPC2, HAPLN3, IL3RA, LPAR2, PREX2, RGL1, SULF1
Column: 12967_2020_2502_MOESM1_ESM.xlsx-Table_S2-Unnamed_126

Genes (12): CLEC11A, CPEB4, DEGS2, EDEM3, GPKOW, GPR19, HMGA1, IL4I1, LRP3, PRG4, RNF180, SVEP1
Column: 12967_2020_2502_MOESM1_ESM.xlsx-Table_S2-Unnamed_127

Genes (12): CLEC18A, CPNE3, DHCR24, EDIL3, GPRIN1, GPX1, HPDL, IRF5, LRRC45, PRKCH, RUNDC3B, SYNE1
Column: 12967_2020_2502_MOESM1_ESM.xlsx-Table_S2-Unnamed_128

Genes (12): CLEC18B, CPS1, DNAH5, EEA1, GPT2, GPX4, HR, ISG15, LRWD1, PRND, SCN3A, TBX18
Column: 12967_2020_2502_MOESM1_ESM.xlsx-Table_S2-Unnamed_129

Genes (12): CLIC3, CPT1A, DNAH7, EFR3A, GSDMD, GTPBP2, HRCT1, ISG20, LSM10, PROS1, SCN7A, TBX5
Column: 12967_2020_2502_MOESM1_ESM.xlsx-Table_S2-Unnamed_130

Genes (12): CLK3, CRIM1, DNAH9, EIF2AK3, GTPBP4, GUK1, HRK, ISL2, LSM2, PRPH2, SEMA6D, TCF4
Column: 12967_2020_2502_MOESM1_ESM.xlsx-Table_S2-Unnamed_131

Genes (12): CMTM2, CRYBG3, DNAJC12, EIF4G3, GTSE1, HAGHL, HTR6, ITGB7, LZTS2, PTPRB, SGPP1, TGFBR2
Column: 12967_2020_2502_MOESM1_ESM.xlsx-Table_S2-Unnamed_132

Genes (12): CNP, CSNK1G3, DNAJC22, ELF1, GUCA1A, HAUS7, HYAL3, JSRP1, MAD2L2, PTPRM, SH2B3, THBS2
Column: 12967_2020_2502_MOESM1_ESM.xlsx-Table_S2-Unnamed_133

Genes (12): CNTROB, CSRNP2, DNAL1, ELF2, HAO1, HDHD3, ICAM5, KCNAB3, MAN1B1, RGS5, SKAP2, TLL1
Column: 12967_2020_2502_MOESM1_ESM.xlsx-Table_S2-Unnamed_134

Genes (12): COL18A1, CSRNP3, DNMBP, ELK3, HAUS8, HIGD2A, IFRD1, KCNG2, MAP2K7, RHOJ, SLC35F1, TMEM200A
Column: 12967_2020_2502_MOESM1_ESM.xlsx-Table_S2-Unnamed_135

Genes (12): COL23A1, CTAGE6, DSC1, ELK4, HBQ1, HMG20B, IFRD2, KCNN1, MAZ, S1PR1, SLC38A11, TNN
Column: 12967_2020_2502_MOESM1_ESM.xlsx-Table_S2-Unnamed_136

Genes (12): COL7A1, CTH, DUSP16, ENTPD7, HDGF, HRAS, IGF2BP3, KEL, MDH2, SCN2B, SLC46A3, TNS1
Column: 12967_2020_2502_MOESM1_ESM.xlsx-Table_S2-Unnamed_137

Genes (12): COMMD5, CTR9, DUSP4, EP300, HJURP, HSD17B10, IL1R2, KIF19, MEA1, SCN3B, SLC4A4, TSHZ3
Column: 12967_2020_2502_MOESM1_ESM.xlsx-Table_S2-Unnamed_138

Genes (12): COPS7B, CTSO, EFCAB6, EPC1, HKDC1, HSPBP1, IL20RB, KIR3DL2, MED25, SCN4B, SLC7A3, UNC5B
Column: 12967_2020_2502_MOESM1_ESM.xlsx-Table_S2-Unnamed_139

Genes (12): CORO7, CTTNBP2, EFHC2, EPC2, HMGB2, HYI, IL27RA, KIRREL3, METTL1, SHE, SLC8A1, VCAN
Column: 12967_2020_2502_MOESM1_ESM.xlsx-Table_S2-Unnamed_140

Genes (11): COX19, CWF19L2, ERCC4, HMGB3, IDH3G, IL34, KLHDC7B, MIIP, SHISA6, SLC8A3, VGLL3
Column: 12967_2020_2502_MOESM1_ESM.xlsx-Table_S2-Unnamed_141

Genes (12): COX5A, CXXC4, ELMOD2, ERCC6, ICOSLG, ILKAP, IMPA2, KRT72, MLF2, SHROOM4, SNCA, ZEB1
Column: 12967_2020_2502_MOESM1_ESM.xlsx-Table_S2-Unnamed_142

Genes (12): CPNE1, CYP4V2, ELOVL2, ERN1, INA, INO80B, IQGAP3, LAG3, MPST, SLC6A1, SNCAIP, ZFHX4
Column: 12967_2020_2502_MOESM1_ESM.xlsx-Table_S2-Unnamed_143

Genes (12): CPNE7, DAB1, ELOVL5, ETV3, INO80E, IRAK1, ITGB1BP2, LAIR2, MRM1, SLCO1C1, SORBS1, ZFPM2
Column: 12967_2020_2502_MOESM1_ESM.xlsx-Table_S2-Unnamed_144

Genes (12): CPSF1, DCAF10, ELP2, EXOC5, IRF2BP1, ITGB1BP1, IVL, LAMP3, MRPL11, SLCO2A1, SOX7, ZNF423
Column: 12967_2020_2502_MOESM1_ESM.xlsx-Table_S2-Unnamed_145

Genes (11): CPT1B, DCAF16, EMP2, EXOC6B, IRF3, ITM2C, JMJD6, LAT, MRPL12, SNED1, SPATA18
Column: 12967_2020_2502_MOESM1_ESM.xlsx-Table_S2-Unnamed_146

Genes (11): CRIP3, DCLK1, ENOX1, EYA3, ISOC2, JMJD4, KCNJ4, LCNL1, MRPL14, SPARCL1, SRL
Column: 12967_2020_2502_MOESM1_ESM.xlsx-Table_S2-Unnamed_147

Genes (11): CROCC, DCP2, ENPP1, FAM114A1, ITPA, KCNG1, KCNK12, LGALS2, MRPL21, SPRY1, SSPN
Column: 12967_2020_2502_MOESM1_ESM.xlsx-Table_S2-Unnamed_148

Genes (11): CRTC1, DCUN1D3, ENPP5, HYCC2, JOSD2, KCNK5, KHDC1, LGMN, MRPL36, ST6GALNAC3, SYNPO2
Column: 12967_2020_2502_MOESM1_ESM.xlsx-Table_S2-Unnamed_149

Genes (10): CRYBB2, DENND5B, EPB41L4A, JUND, KCNN4, KIF18B, LILRA3, MRPL38, TAC1, TCEAL7
Column: 12967_2020_2502_MOESM1_ESM.xlsx-Table_S2-Unnamed_150

Genes (11): CRYBB3, DGKH, ERBB3, FAM168A, KIAA2013, KIF1C, KLF16, LIMD2, MRPL4, TACC1, TEK
Column: 12967_2020_2502_MOESM1_ESM.xlsx-Table_S2-Unnamed_151

Genes (11): CSNK1G2, DHX29, ERBB4, FANCM, KIF20A, KIFC3, KPTN, LIME1, MRPL51, TBX2, THBD
Column: 12967_2020_2502_MOESM1_ESM.xlsx-Table_S2-Unnamed_152

Genes (11): CRIPTO, CTBP1, DHX40, ERGIC1, FBXO21, KIF23, KLHDC3, LAGE3, LSP1, MRPS12, THBS1
Column: 12967_2020_2502_MOESM1_ESM.xlsx-Table_S2-Unnamed_153

Genes (10): CTDP1, ERI2, FBXO30, KIF2C, KLHL34, LENG1, LTA, MRPS15, TDRD9, THBS4
Column: 12967_2020_2502_MOESM1_ESM.xlsx-Table_S2-Unnamed_154

Genes (11): CTNNBIP1, DIXDC1, ESR1, FBXO3, KIF4A, KLK9, LENG9, LTB, MRPS18A, TFAP2B, THSD7A
Column: 12967_2020_2502_MOESM1_ESM.xlsx-Table_S2-Unnamed_155

Genes (11): CUZD1, DLG5, EXOC6, FBXW11, KIF4B, KRT16, LIN7B, LTK, MRPS25, TGFB3, THSD7B
Column: 12967_2020_2502_MOESM1_ESM.xlsx-Table_S2-Unnamed_156

Genes (11): CXXC1, DMXL1, EYA4, FEM1B, KIFC1, KRT6C, LONP1, LYL1, MT2A, TGFBR3, TIMP3
Column: 12967_2020_2502_MOESM1_ESM.xlsx-Table_S2-Unnamed_157

Genes (11): CYC1, DNAJB4, F7, FGD6, KPNA2, KRT78, LRPAP1, MAP4K1, MTHFSD, TLR4, TMEM233
Column: 12967_2020_2502_MOESM1_ESM.xlsx-Table_S2-Unnamed_158

Genes (11): DNAJC16, FAM114A2, FICD, KRT3, KRT81, LSM4, MATK, MVD, TLR7, TRPC1, ZFTRAF1
Column: 12967_2020_2502_MOESM1_ESM.xlsx-Table_S2-Unnamed_159

Genes (11): CYP2W1, DNAJC3, FAM135B, FKTN, KRT83, KRTCAP3, LSM7, MCOLN2, MVK, TM4SF18, TRPC6
Column: 12967_2020_2502_MOESM1_ESM.xlsx-Table_S2-Unnamed_160

Genes (11): CYTH2, DNASE1L1, FAM151B, FMN1, KRT86, LAPTM4B, LYPLA2, MGAT4B, MYPOP, TM6SF1, TSPAN11
Column: 12967_2020_2502_MOESM1_ESM.xlsx-Table_S2-Unnamed_161

Genes (10): D2HGDH, DOC2B, FAM184B, FNDC3A, KRT9, LCT, MICAL1, NAT9, TMEM100, VWF
Column: 12967_2020_2502_MOESM1_ESM.xlsx-Table_S2-Unnamed_162

Genes (10): DAND5, DOCK4, FAM47E, FNIP2, KTI12, LHX2, MACROD1, NCAPH2, TMEM132B, WLS
Column: 12967_2020_2502_MOESM1_ESM.xlsx-Table_S2-Unnamed_163

Genes (11): DBI, DRD1, FANK1, FRRS1, LAD1, LMNB2, MAD1L1, MLKL, NDUFB6, TMTC1, WNT9B
Column: 12967_2020_2502_MOESM1_ESM.xlsx-Table_S2-Unnamed_164

Genes (11): DBNDD1, DSG2, FBXL16, FRYL, LCTL, LRFN4, MAGIX, MMP25, NDUFS5, TNFRSF19, ZCCHC24
Column: 12967_2020_2502_MOESM1_ESM.xlsx-Table_S2-Unnamed_165

Genes (11): DCAF15, DST, FBXL17, FSD1L, LDHB, LRP8, MAP2K2, MMP9, NFKBIB, TNR, ZNF365
Column: 12967_2020_2502_MOESM1_ESM.xlsx-Table_S2-Unnamed_166

Genes (10): DCST2, DTWD2, FBXL5, LEMD1, LSS, MAP3K11, MX1, NOC2L, POFUT4, TP63
Column: 12967_2020_2502_MOESM1_ESM.xlsx-Table_S2-Unnamed_167

Genes (10): DDA1, DUSP18, FBXL7, G2E3, LMNA, LYPD1, MBD3, MYBPC3, NOL12, TRHDE
Column: 12967_2020_2502_MOESM1_ESM.xlsx-Table_S2-Unnamed_168

Genes (10): DDC, DUSP19, FBXO36, G3BP2, LMO1, MAD2L1, MBLAC1, MYO16, NOL3, TXNIP
Column: 12967_2020_2502_MOESM1_ESM.xlsx-Table_S2-Unnamed_169

Genes (9): DYNC2H1, FDXACB1, GABPA, LPIN1, MAGED4, MED16, MYO1G, NOP10, VWA5A
Column: 12967_2020_2502_MOESM1_ESM.xlsx-Table_S2-Unnamed_170

Genes (10): DDX27, DYNLT3, FGF2, GAPVD1, LPO, MAGED4B, NCF1, NOP16, SLC75A1, WNT5A
Column: 12967_2020_2502_MOESM1_ESM.xlsx-Table_S2-Unnamed_171

Genes (9): DEF8, DZIP3, FLRT3, GAS2L3, LSM6, MAGOHB, NPFF, SLC33A2, WSCD1
Column: 12967_2020_2502_MOESM1_ESM.xlsx-Table_S2-Unnamed_172

Genes (9): DGAT1, EDA2R, FMO5, GCC2, LSR, MAST1, MGMT, NR2C2AP, ZEB2
Column: 12967_2020_2502_MOESM1_ESM.xlsx-Table_S2-Unnamed_173

Genes (10): DGKZ, EDEM1, FOXA1, GIGYF2, LTBR, MCM10, MIB2, NCF4, NSDHL, ZNF208
Column: 12967_2020_2502_MOESM1_ESM.xlsx-Table_S2-Unnamed_174

Genes (10): DHRS11, EHF, FOXP1, GK3, LY6D, MCM2, MIER2, NEURL3, NUPR1, ZNF385D
Column: 12967_2020_2502_MOESM1_ESM.xlsx-Table_S2-Unnamed_175

Genes (10): DHRS13, EHHADH, FRMPD2, GLUD2, LY6E, MCM3, MIF, NFKB2, NXT1, ZNF676
Column: 12967_2020_2502_MOESM1_ESM.xlsx-Table_S2-Unnamed_176

Genes (9): CIMAP1B, DHX34, EIF4E3, FRY, GMCL1, LYAR, MCM5, MOB2, NFKBID
Column: 12967_2020_2502_MOESM1_ESM.xlsx-Table_S2-Unnamed_177

Genes (9): DHX37, ELL2, FUCA1, GNAQ, LYNX1, MCM7, MOSPD3, NFKBIE, P2RY11
Column: 12967_2020_2502_MOESM1_ESM.xlsx-Table_S2-Unnamed_178

Genes (9): DHX38, EME2, FUT8, GOLGA4, MAGOH, MED30, MPG, NLRC5, PABPN1
Column: 12967_2020_2502_MOESM1_ESM.xlsx-Table_S2-Unnamed_179

Genes (9): DMPK, EML1, FZD3, GOLIM4, MATN1, MELK, MPND, NLRP7, PCGF1
Column: 12967_2020_2502_MOESM1_ESM.xlsx-Table_S2-Unnamed_180

Genes (9): DMWD, ENPEP, GABRA2, GPR75, MATN4, MEX3A, MRPL20, OASL, PCYT2
Column: 12967_2020_2502_MOESM1_ESM.xlsx-Table_S2-Unnamed_181

Genes (9): DNAJB13, ENPP4, GALNT10, GPRIN3, MDFI, MKRN3, MRPL23, OSCAR, PDAP1
Column: 12967_2020_2502_MOESM1_ESM.xlsx-Table_S2-Unnamed_182

Genes (9): DNASE1L2, ENTPD4, GALNT6, GTF2A1, MFSD2B, MND1, MRPL24, OXER1, PDF
Column: 12967_2020_2502_MOESM1_ESM.xlsx-Table_S2-Unnamed_183

Genes (9): DNTTIP1, ENTPD5, GALNT7, GTF2H3, MGST3, MRPL28, MT1H, P2RX1, PEMT
Column: 12967_2020_2502_MOESM1_ESM.xlsx-Table_S2-Unnamed_184

Genes (9): DOT1L, EPB41L5, GALNTL6, GTF2I, MIA, MRPL34, MYBBP1A, P2RX5, PES1
Column: 12967_2020_2502_MOESM1_ESM.xlsx-Table_S2-Unnamed_185

Genes (9): DPF1, EPM2AIP1, GATA3, GTF3C4, MICALL1, MRPL41, MYBL2, P2RY6, PEX6
Column: 12967_2020_2502_MOESM1_ESM.xlsx-Table_S2-Unnamed_186

Genes (9): DPY30, EPS8, GDE1, GXYLT1, MOG, MRPL52, MYH15, PARP12, PFDN6
Column: 12967_2020_2502_MOESM1_ESM.xlsx-Table_S2-Unnamed_187

Genes (9): DRD4, ERMP1, GFRA1, HCFC2, MRPL15, MRPL53, MYO19, PARVG, PFKL
Column: 12967_2020_2502_MOESM1_ESM.xlsx-Table_S2-Unnamed_188

Genes (9): DTNB, ESRRG, GHR, HEATR5A, MRPL2, MRPL54, NARF, PATL2, PICK1
Column: 12967_2020_2502_MOESM1_ESM.xlsx-Table_S2-Unnamed_189

Genes (9): DTNBP1, ETNK1, GIN1, HEATR5B, MRPL37, MRPL55, NCAPG, PBX4, PKN1
Column: 12967_2020_2502_MOESM1_ESM.xlsx-Table_S2-Unnamed_190

Genes (9): DTX2, EVI5, GLDN, HECTD1, MRPL9, MRPS11, NCAPH, PDCD1, PKP3
Column: 12967_2020_2502_MOESM1_ESM.xlsx-Table_S2-Unnamed_191

Genes (9): DUS3L, EXD2, GLI3, HELB, MRPS21, MRPS24, NDC80, PDE6G, PLAC8L1
Column: 12967_2020_2502_MOESM1_ESM.xlsx-Table_S2-Unnamed_192

Genes (9): DUT, EXPH5, GLIPR1L2, HELZ, MRPS2, MRPS5, NKX2-3, PIM2, PMF1
Column: 12967_2020_2502_MOESM1_ESM.xlsx-Table_S2-Unnamed_193

Genes (9): DYRK4, EYS, GLRB, HERC1, MRPS26, MRPS9, NMU, PLA2G4C, PMM1
Column: 12967_2020_2502_MOESM1_ESM.xlsx-Table_S2-Unnamed_194

Genes (9): E2F4, F8, GLS2, HFE, MRPS34, MSLN, NOL7, PLCB2, PMPCA
Column: 12967_2020_2502_MOESM1_ESM.xlsx-Table_S2-Unnamed_195

Genes (9): EBP, EEIG2, GLUD1, HIP1, MSRB2, MTHFD1L, NOTUM, PLEKHF1, POLR2F
Column: 12967_2020_2502_MOESM1_ESM.xlsx-Table_S2-Unnamed_196

Genes (8): ECHDC2, GLUL, HIPK1, MTG1, MUTYH, NPLOC4, PLEKHO1, POLR2H
Column: 12967_2020_2502_MOESM1_ESM.xlsx-Table_S2-Unnamed_197

Genes (9): EEF1D, FAM107B, GNA14, HIPK3, MTX1, MYC, NRBP2, PML, POLR2I
Column: 12967_2020_2502_MOESM1_ESM.xlsx-Table_S2-Unnamed_198

Genes (8): EFNA1, FAM13B, GOLM1, HIVEP1, MXD3, NASP, NTSR1, POP5
Column: 12967_2020_2502_MOESM1_ESM.xlsx-Table_S2-Unnamed_199

Genes (9): EFNA3, FAM149B1, GP2, HMBOX1, MYL6B, NCAN, NUDT5, POR, PRAM1
Column: 12967_2020_2502_MOESM1_ESM.xlsx-Table_S2-Unnamed_200

Genes (9): EFNA4, FHIP2A, GPD1L, HSPA13, NAA10, NCK2, NUF2, PPAN, PRKCG
Column: 12967_2020_2502_MOESM1_ESM.xlsx-Table_S2-Unnamed_201

Genes (9): EGFL8, FAM161B, GPR160, IDE, NACA2, NCS1, NUP85, PPIB, PSMB10
Column: 12967_2020_2502_MOESM1_ESM.xlsx-Table_S2-Unnamed_202

Genes (9): EHMT2, FAM169A, GREB1, IKZF4, NAGK, NDRG1, NUP93, PPIH, PSMB8
Column: 12967_2020_2502_MOESM1_ESM.xlsx-Table_S2-Unnamed_203

Genes (9): EIF4EBP1, FAM171B, GRIA1, IL6ST, NAGLU, NDUFAF4, NXPH4, PREB, PSMB9
Column: 12967_2020_2502_MOESM1_ESM.xlsx-Table_S2-Unnamed_204

Genes (9): ARB2A, EMILIN3, GRIA2, INHBA, NAGPA, NKX2-5, OBSCN, PRELID1, PSTPIP1
Column: 12967_2020_2502_MOESM1_ESM.xlsx-Table_S2-Unnamed_205

Genes (9): ENGASE, FAM199X, GRIK3, INO80D, NAT14, NMB, OIP5, PRKCSH, PTCRA
Column: 12967_2020_2502_MOESM1_ESM.xlsx-Table_S2-Unnamed_206

Genes (9): ENHO, FAM8A1, GRPR, INTS2, NCLN, NMI, OR2H2, PRKCZ, PTGS1
Column: 12967_2020_2502_MOESM1_ESM.xlsx-Table_S2-Unnamed_207

Genes (9): ENO3, FBXL13, GTF2IRD2B, IPMK, NDOR1, NOP2, OTX1, PRR22, PTPN6
Column: 12967_2020_2502_MOESM1_ESM.xlsx-Table_S2-Unnamed_208

Genes (8): ENY2, FBXL3, IPO7, NDUFA11, NOP56, PANX2, PRR7, PTPRCAP
Column: 12967_2020_2502_MOESM1_ESM.xlsx-Table_S2-Unnamed_209

Genes (9): EPHB4, FBXO28, HABP2, KLHL27, NDUFA13, NPM2, PBK, PRSS36, PVRIG
Column: 12967_2020_2502_MOESM1_ESM.xlsx-Table_S2-Unnamed_210

Genes (9): EPS8L1, FBXO38, HEPACAM2, IQGAP1, NDUFA1, NPM3, PCNA, PSMA7, RASA4
Column: 12967_2020_2502_MOESM1_ESM.xlsx-Table_S2-Unnamed_211

Genes (9): EPS8L2, FCHO2, HHAT, IREB2, NDUFA7, NR2E1, PDHA1, PSMB1, RASAL3
Column: 12967_2020_2502_MOESM1_ESM.xlsx-Table_S2-Unnamed_212

Genes (9): ERAS, FEM1C, HMGCS2, ITCH, NDUFA8, NRG2, PDIA2, PSMB3, RASGRP2
Column: 12967_2020_2502_MOESM1_ESM.xlsx-Table_S2-Unnamed_213

Genes (9): ERF, FER, HNMT, ITGA8, NDUFAF3, NRTN, PDSS1, PSMC3, RASSF4
Column: 12967_2020_2502_MOESM1_ESM.xlsx-Table_S2-Unnamed_214

Genes (9): EVI5L, FGD4, HRNR, ITGB3, NDUFB10, NT5DC2, PDXP, PSMG4, REC8
Column: 12967_2020_2502_MOESM1_ESM.xlsx-Table_S2-Unnamed_215

Genes (9): EVPL, FGF10, HS6ST3, JMJD1C, NDUFB11, NUMBL, PGPEP1L, PTCD1, RELB
Column: 12967_2020_2502_MOESM1_ESM.xlsx-Table_S2-Unnamed_216

Genes (9): EWSR1, FILIP1, HSD17B4, KBTBD4, NDUFB2, NXN, PGS1, PTMS, RELT
Column: 12967_2020_2502_MOESM1_ESM.xlsx-Table_S2-Unnamed_217

Genes (9): EXOSC4, FITM2, HSDL2, KBTBD7, NDUFB7, ODC1, PHF19, PUS1, RENBP
Column: 12967_2020_2502_MOESM1_ESM.xlsx-Table_S2-Unnamed_218

Genes (9): F8A1, FNBP1L, HSPA12A, KCTD20, NDUFB8, PABPC4, PIF1, PUSL1, RGS19
Column: 12967_2020_2502_MOESM1_ESM.xlsx-Table_S2-Unnamed_219

Genes (8): FADS3, FNIP1, KDM3B, NDUFS3, PCSK1N, PIR, QPCTL, RHOG
Column: 12967_2020_2502_MOESM1_ESM.xlsx-Table_S2-Unnamed_220

Genes (9): FAM156A, FOXP2, IFT46, KDM5A, NDUFS6, PDCD2L, PKMYT1, RAC3, RILP
Column: 12967_2020_2502_MOESM1_ESM.xlsx-Table_S2-Unnamed_221

Genes (9): CIMIP2A, FRK, IFT88, KDM6A, NDUFS7, PDCD5, PLEKHG6, RAD23A, RIN3
Column: 12967_2020_2502_MOESM1_ESM.xlsx-Table_S2-Unnamed_222

Genes (9): FAM167B, FRMD4B, IGSF9B, KIAA0586, NDUFS8, PDE7A, PLK1, RAD9A, RNF122
Column: 12967_2020_2502_MOESM1_ESM.xlsx-Table_S2-Unnamed_223

Genes (9): FAM193B, FRMD6, IL17RD, MACF1, NDUFV1, PDE9A, PNP, RALY, RNF166
Column: 12967_2020_2502_MOESM1_ESM.xlsx-Table_S2-Unnamed_224

Genes (9): BLTP1, FAM20C, FRMD7, IL20RA, NFKBIL1, PDXK, POC1A, RANGAP1, RPS6KA4
Column: 12967_2020_2502_MOESM1_ESM.xlsx-Table_S2-Unnamed_225

Genes (8): FAM24B, FRS2, INPP4B, KIAA1958, NHP2, PELP1, POP1, RAVER1
Column: 12967_2020_2502_MOESM1_ESM.xlsx-Table_S2-Unnamed_226

Genes (8): BRD10, FAM53A, FYCO1, INS-IGF2, NME1-NME2, PFDN2, PRAP1, RBCK1
Column: 12967_2020_2502_MOESM1_ESM.xlsx-Table_S2-Unnamed_227

Genes (8): GAB1, INTU, KIDINS220, NME3, PFKP, PROK2, RBM42, RTP4
Column: 12967_2020_2502_MOESM1_ESM.xlsx-Table_S2-Unnamed_228

Genes (9): GALC, GARIN5A, IQCH, KIF13A, NMRAL1, PFN1, PRR4, RBX1, RUFY4
Column: 12967_2020_2502_MOESM1_ESM.xlsx-Table_S2-Unnamed_229

Genes (9): GALNT4, IQCK, KIF27, NOC4L, PGLYRP4, PSMC3IP, RDH13, RUNX3, SACK1F
Column: 12967_2020_2502_MOESM1_ESM.xlsx-Table_S2-Unnamed_230

Genes (9): GATM, IQGAP2, KIF2A, NOSIP, PHGDH, PSRC1, REXO4, S1PR4, SACK1H
Column: 12967_2020_2502_MOESM1_ESM.xlsx-Table_S2-Unnamed_231

Genes (9): FBF1, GCNT4, IQUB, KLF3, NR1H2, PIM1, PTMA, RFNG, SBF1
Column: 12967_2020_2502_MOESM1_ESM.xlsx-Table_S2-Unnamed_232

Genes (9): FBRSL1, GDAP1, ITPR1, KLHDC10, NR2F6, PITPNM2, PTTG1, RIN1, SECTM1
Column: 12967_2020_2502_MOESM1_ESM.xlsx-Table_S2-Unnamed_233

Genes (8): FBXL19, GDPD1, KBTBD3, KLHL11, NSUN5, PKP1, RNASET2, SEMA7A
Column: 12967_2020_2502_MOESM1_ESM.xlsx-Table_S2-Unnamed_234

Genes (9): FBXL6, GLCCI1, KCND3, KLHL20, NT5C, PLAUR, QRFP, RNPEPL1, SH2B2
Column: 12967_2020_2502_MOESM1_ESM.xlsx-Table_S2-Unnamed_235

Genes (8): FBXL8, GLCE, KCNE4, KLHL23, NTHL1, PLOD1, QSOX2, SH2D2A
Column: 12967_2020_2502_MOESM1_ESM.xlsx-Table_S2-Unnamed_236

Genes (9): FBXO46, GMFB, KCNH1, KLHL28, NUBP2, PLOD3, RAB40B, RPL19, SH3BP1
Column: 12967_2020_2502_MOESM1_ESM.xlsx-Table_S2-Unnamed_237

Genes (8): FCN3, GNPDA2, KCNJ11, KLHL8, NUDC, PLXNA1, RPL27, SKAP1
Column: 12967_2020_2502_MOESM1_ESM.xlsx-Table_S2-Unnamed_238

Genes (8): GNRHR, KCNJ3, KRAS, NUDT14, PNMA3, RAD51, RPL38, SLC17A9
Column: 12967_2020_2502_MOESM1_ESM.xlsx-Table_S2-Unnamed_239

Genes (9): FGFBP3, GNS, KCNK6, KRABD2, NUDT1, POLR1C, RAD54L, RPP21, SLC2A5
Column: 12967_2020_2502_MOESM1_ESM.xlsx-Table_S2-Unnamed_240

Genes (9): FGFR4, GOLGB1, KCNMA1, LATS1, NUDT22, POU4F1, RBM17, RPS10, SLC2A6
Column: 12967_2020_2502_MOESM1_ESM.xlsx-Table_S2-Unnamed_241

Genes (8): FHL3, GOLPH3L, LCOR, OAZ1, POU5F1, RCC1, RPS16, SLC30A3
Column: 12967_2020_2502_MOESM1_ESM.xlsx-Table_S2-Unnamed_242

Genes (9): FHOD1, GPATCH2, KCTD3, LEMD3, OGFOD2, PPM1G, RCCD1, RPS17, SLC43A2
Column: 12967_2020_2502_MOESM1_ESM.xlsx-Table_S2-Unnamed_243

Genes (9): FITM1, GPC4, KCTD6, LEPROT, OGFR, PPP1R14B, RFC4, RPS21, SNAI3
Column: 12967_2020_2502_MOESM1_ESM.xlsx-Table_S2-Unnamed_244

Genes (8): FJX1, GPD2, KIAA0040, LIG4, PAFAH1B3, PPP1R14C, RGS9BP, SOCS1
Column: 12967_2020_2502_MOESM1_ESM.xlsx-Table_S2-Unnamed_245

Genes (9): FOXD4, GPR107, KIAA0232, LIMS1, PDRG1, PRAME, RHBDF2, RPS3, SPATC1
Column: 12967_2020_2502_MOESM1_ESM.xlsx-Table_S2-Unnamed_246

Genes (9): FOXD4L1, GPR139, KIAA1210, LMBR1, PEX14, PRDM13, RHEB, RPSA, SPI1
Column: 12967_2020_2502_MOESM1_ESM.xlsx-Table_S2-Unnamed_247

Genes (9): ELAPOR1, FOXD4L6, GPR37, LMBRD2, PEX16, PRDX4, RHEBL1, RPSA2, SPIB
Column: 12967_2020_2502_MOESM1_ESM.xlsx-Table_S2-Unnamed_248

Genes (8): ELAPOR2, FOXH1, GPRASP2, LMTK2, PGLS, PRKX, RIPK2, SPINK2
Column: 12967_2020_2502_MOESM1_ESM.xlsx-Table_S2-Unnamed_249

Genes (8): FOXRED1, GREB1L, KIF13B, LNPEP, PGP, RNASEH2A, RPUSD2, SPNS3
Column: 12967_2020_2502_MOESM1_ESM.xlsx-Table_S2-Unnamed_250

Genes (9): FRAT2, GRM8, KIF16B, LRRC58, PHKG2, PRMT1, RPIA, RRP1, STAC3
Column: 12967_2020_2502_MOESM1_ESM.xlsx-Table_S2-Unnamed_251

Genes (9): FRS3, GSR, KIF3B, MACF1, PHPT1, PRPF3, RRM2, RRP7A, STRA6
Column: 12967_2020_2502_MOESM1_ESM.xlsx-Table_S2-Unnamed_252

Genes (9): FTSJ3, GSTCD, KIF5C, MAGI1, PIH1D1, PRR18, RRP9, RSPO4, TAP1
Column: 12967_2020_2502_MOESM1_ESM.xlsx-Table_S2-Unnamed_253

Genes (9): FUS, HDX, KLHDC1, MAN1A2, PIN1, PRSS33, RTN4IP1, SAP30BP, TAP2
Column: 12967_2020_2502_MOESM1_ESM.xlsx-Table_S2-Unnamed_254

Genes (9): FZD2, HECTD2, KLHDC7A, MAN2A1, PLEKHJ1, PRSS3, RXFP4, SCAMP3, TAS1R3
Column: 12967_2020_2502_MOESM1_ESM.xlsx-Table_S2-Unnamed_255

Genes (9): G6PD, HECW2, KRT37, MANEA, PMVK, PRSS53, S100A8, SCO2, TBC1D10C
Column: 12967_2020_2502_MOESM1_ESM.xlsx-Table_S2-Unnamed_256

Genes (9): GAA, HERC3, KSR2, MAP3K13, PNKP, PSAT1, S100A9, SCYL1, TFEB
Column: 12967_2020_2502_MOESM1_ESM.xlsx-Table_S2-Unnamed_257

Genes (9): GABBR1, HIPK2, LCA5L, MAP3K2, POLD2, PSMB2, SAP30, SDF4, TIMD4
Column: 12967_2020_2502_MOESM1_ESM.xlsx-Table_S2-Unnamed_258

Genes (9): GADD45B, HIVEP2, LCMT2, MAPK8, POLE4, PSMB4, SAT1, SDHAF1, TLR9
Column: 12967_2020_2502_MOESM1_ESM.xlsx-Table_S2-Unnamed_259

Genes (9): GADD45G, HNRNPH2, LDLRAD1, MBD5, POLR2E, PSMD4, SCARB1, SEC61B, TMC6
Column: 12967_2020_2502_MOESM1_ESM.xlsx-Table_S2-Unnamed_260

Genes (9): GAK, HOOK1, LETM2, MBNL3, POLR2J, PSMG1, SEC61G, SENP3, TNFRSF13C
Column: 12967_2020_2502_MOESM1_ESM.xlsx-Table_S2-Unnamed_261

Genes (9): GAL3ST1, HRH2, LGALS8, MBTPS2, POLR2L, PSORS1C2, SGSM3, SH2D5, TNFRSF25
Column: 12967_2020_2502_MOESM1_ESM.xlsx-Table_S2-Unnamed_262

Genes (9): GALE, HS2ST1, LIMA1, MDN1, POLRMT, PTK7, SH3GL1, SHCBP1, TNFRSF4
Column: 12967_2020_2502_MOESM1_ESM.xlsx-Table_S2-Unnamed_263

Genes (8): GALR2, LMX1B, MED13, POP7, PTS, SIRT5, SIRT7, TNFRSF8
Column: 12967_2020_2502_MOESM1_ESM.xlsx-Table_S2-Unnamed_264

Genes (9): GALT, HTR1B, LONRF2, MED13L, PPCDC, PVR, SIX5, SKA1, TNNI2
Column: 12967_2020_2502_MOESM1_ESM.xlsx-Table_S2-Unnamed_265

Genes (9): GAS2L1, HTR1F, LRBA, MED23, PPDPF, PWP2, SKA3, SLC12A9, TPTE2
Column: 12967_2020_2502_MOESM1_ESM.xlsx-Table_S2-Unnamed_266

Genes (8): IBTK, LRIG1, MEF2A, PPP1R12C, RAB6B, SLC25A10, SLC25A19, TRAF1
Column: 12967_2020_2502_MOESM1_ESM.xlsx-Table_S2-Unnamed_267

Genes (9): GCGR, IDS, LRP2BP, METTL14, PPP4C, RAET1G, SLC25A28, SLC29A4, TREML4
Column: 12967_2020_2502_MOESM1_ESM.xlsx-Table_S2-Unnamed_268

Genes (8): IFT81, LRRC31, MGA, PQBP1, RANBP1, SLC25A6, SLC4A3, TRPM2
Column: 12967_2020_2502_MOESM1_ESM.xlsx-Table_S2-Unnamed_269

Genes (9): GGA1, IGF1R, LRRC37A3, MGAT5, PRDX5, RASAL1, SLC2A4RG, SLC5A6, TSGA10IP
Column: 12967_2020_2502_MOESM1_ESM.xlsx-Table_S2-Unnamed_270

Genes (9): GGT1, IGSF3, LRRC46, MIB1, PRKRIP1, RASGEF1C, SLC2A8, SLC6A16, TSKS
Column: 12967_2020_2502_MOESM1_ESM.xlsx-Table_S2-Unnamed_271

Genes (8): DNAAF11, IKZF2, MIER1, PRMT7, RBM38, SLC35H1, SLC6A8, TSPAN32
Column: 12967_2020_2502_MOESM1_ESM.xlsx-Table_S2-Unnamed_272

Genes (9): GGTLC1, IKZF5, LZTFL1, MKLN1, PRPF31, RCOR2, SLC7A5, SMPD2, TTC24
Column: 12967_2020_2502_MOESM1_ESM.xlsx-Table_S2-Unnamed_273

Genes (9): GGTLC2, IL13RA1, MACC1, MORC3, PRR5, RDH10, SMAGP, SNF8, TTYH3
Column: 12967_2020_2502_MOESM1_ESM.xlsx-Table_S2-Unnamed_274

Paper: PMC7465409 (part 2 of 3)
